Paper: PMC8990217
Source: Rummagene, which extracts columns of genes from supplementary tables. Genes are given as human symbols even where the study used another organism, and not in the table's order.

Column: mmc10.xlsx-DUX4_BioID-PreyGene
Caption: and cAMP-response element-binding protein (CREB)-binding protein (CBP) (Choi et al., 2016) (Figure S7 and **Table S4**)  Table S4. A supplementary table showing transient (BioID) and stable (AP-MS) DUX4 protein-protein interactions and negative control (GFP) counts, related to Figures 4, S7 and S8
Genes (87): ANLN, BCL7A, BCL7C, CCAR1, CDK1, CDK2, CHD7, CHD8, CIC, CPSF7, CTBP1, CTBP2, CUX1, DDX17, DPF1, EHMT2, ELF1, ELF2, EMSY, EP300, EP400, ESS2, FBRS, FOXC1, FOXK1, FUBP1, FUS, GATD1, HAT1, KDM3A, KDM6A, KIF23, KIFC1, KMT2D, LIN54, LIN9, MATR3, MED12, MED14, MED15, MED17, MED20, MED27, MED28, MED4, MED6, MED8, MEF2D, NCOA1, NCOA2, NCOA3, NCOR1, NFIA, NFIB, NOSIP, NR2C1, NXF1, PBRM1, PCGF5, PHF12, PPIL3, PRR12, PTOV1, RBBP6, RBM12, RBM14, RBM22, RBM33, RNF8, RYBP, SATB1, SATB2, SENP6, SLU7, SOX9, SRCAP, TFE3, TLE1, TLE3, TPX2, TRIM24, VPS72, WDR36, YAP1, ZFR, ZMAT2, ZMIZ1

Column: mmc10.xlsx-DUX4_APMS-PreyGene
Genes (21): ASH2L, CHD8, MED1, MED10, MED12, MED14, MED15, MED16, MED17, MED23, MED24, MED25, MED27, MED4, MED8, RBM33, SATB2, SF3B6, SMARCB1, TRRAP, WDR5

Column: mmc9.xlsx-SignificantUpGenes-Significantly_upregulated_genes_in_siDUX4_compared_to_siControl_blastomeres
Caption: al., 2019; Tesarik et al., 1987; Tohonen et al., 2015. Comparison of 8,145 genes (**Table S3**)  Table S3. A supplementary table showing the summary of the DUX4 knockdown STRT datasetRead-level statistics, raw and log10 normalised gene counts, and significantly differentially expressed genes are shown. Related to Figures 3 and S6
Genes (68): ACAT2, AURKA, CALM1, CALN1, CCDC25, CENPP, CENPU, COMMD6, COPS8, CRYZ, CYSTM1, DLGAP5, DPPA5, DYNC1I2, ELOVL4, ESCO2, ETFA, FAM9A, GAPDH, GDF9, GNG12, GOLGA3, H1-1, H1-8, H2AC1, HENMT1, HINT1, HPF1, HPRT1, HSP90AB1, HSPB1, KATNAL1, KHDC3L, LGALS1, LIMA1, MAP1B, MRPL18, NAP1L1, NDUFB2, NDUFB8, NPM3, OAT, OOEP, OOSP2, PAIP1, PARL, PEX11B, PLS1, PTTG1, RBMX2, RERE, RIOK3, RTKN2, RTRAF, SECISBP2L, SRPK1, SVIP, TCL1A, THOC2, TMEM14A, TMSB4X, TOX2, TUBB8, TXNDC17, UBXN11, UCHL1, ZP2, ZP3

Column: mmc9.xlsx-SignificantDownGenes-Significantly_downregulated_genes_in_siDUX4_compared_to_siControl_blastomeres
Genes (152): ACTB, AKAP8, ALPG, ANAPC15, ARGFX, ATG3, ATG5, ATP5F1E, AURKAIP1, BAK1, BSG, BZW1, C18orf21, C19orf53, CBX3, CCDC124, CCNDBP1, CCT5, CHCHD5, CLPP, CNOT1, COA6, CXADR, DBR1, DCPH1, DDX21, DDX39A, DKC1, DNAJC15, DNAJC2, DPM1, DPM2, DPRX, DUT, DYNLT1, EIF2S2, EIF3G, EIF4E2, EIF6, ELOB, ELOC, ELP6, ERCC1, EXOSC4, EXOSC5, FAM151A, FASTKD3, FKBP2, FOXR1, GLUL, HAX1, HEXIM1, IDH3B, IFT20, JPT1, KLF10, KPNA6, LDHA, LSG1, MANBAL, MAPDA, MED31, MFSD2A, MICOS13, MRPL21, MRPL44, MRPS12, MRPS15, MRPS18B, MRPS18C, MRPS23, MRPS24, MRPS30, MTG2, MYC, NDUFAF2, NOLC1, NOP16, NSA2, OSER1, PARG, PDCD11, PDCD2L, PDRG1, PNO1, POLDIP3, POLR2L, POLR3F, POMP, PSMB1, PSMB2, PSMB7, PTMA, PUF60, RABGEF1, RABIF, RACK1, RAMAC, RNF11, RNF168, RPL11, RPL13, RPL14, RPL18, RPL21, RPL22L1, RPL37, RPL9, RPN2, RPS21, RPS27A, RPS5, RPS8, SAFB, SERBP1, SERTAD1, SF3B5, SLC16A1, SLC2A3, SLC35B1, SMC4, SMIM7, SNRPB, SNRPD1, SREK1IP1, SRSF7, SSBP1, SYS1, TAF1B, TAF7, TEFM, TIMM13, TIMM50, TMA16, TMA7, TMEM70, TRA2B, TSR1, TUBA1B, TUBB4B, UBE2C, UBE2T, UBXN1, UBXN8, UQCC3, UQCC4, WDR45, WDR83OS, YPEL2, ZIM3, ZNF569, ZNRD2
